Paper: PMC4053545
Source: Rummagene, which extracts columns of genes from supplementary tables. Genes are given as human symbols even where the study used another organism, and not in the table's order.

Column: oncotarget-01-034.nxml--Unnamed_0
Caption: (B) Methylation changes observed at RA target gene regulatory regionsMethylation levelRARARARBCDKN1ARBP1ETS1
Genes (5): CDKN1A, ETS1, RARA, RARB, RBP1
